Paper: PMC11062635
Source: Rummagene, which extracts columns of genes from supplementary tables. Genes are given as human symbols even where the study used another organism, and not in the table's order.

Column: elife-93520-supp2.xlsx-DNAseq_statistics-Evos; elife-93520-supp3.xlsx-Mutation_list-Evos
Genes (5): C2 DIO2 F2 PLEKHM1 RLN2
